Source: Rummagene, which extracts columns of genes from supplementary tables. Genes are given as human symbols even where the study used another organism, and not in the table's order.

Genes (7): HTR1B, MEI4, PHIP, IRAK1BP1, SH3BGRL2, HMGN3, LCA5
Column: oncotarget-08-102769-s002.xlsx-summary_all-Unnamed_5
Caption: not possible to define the pathogenic mutation in either of the two haplotype regions (**Supplementary Table 1**)

Paper: PMC5732689
